Source: Rummagene, which extracts columns of genes from supplementary tables. Genes are given as human symbols even where the study used another organism, and not in the table's order.

Genes (10): ASS1, CLMB, FRMD1, HMGCS2, HOXA4, IRF7, PIK3IP1, PPP1R1A, SLC35F3, UCP2
Column: 41598_2025_Article_88963.nxml-Table_2-ENSEMBLGene_ID

Genes (9): ACTA1, CKM, MB, MYH7, MYL1, MYL2, TNNC1, TNNC2, TNNT1
Column: 41598_2025_Article_88963.nxml-Table_3-Gene_Symbol

Genes (8): ATP2A1, CA3, MYBPC2, MYH1, MYH2, MYL1, TNNI2, TNNT3
Column: 41598_2025_Article_88963.nxml-Table_5-Gene_Symbol

Genes (171): ADAMTS15, ADRA2C, AKIRIN1, ANKLE1, APOBEC3G, ARX, AVPI1, BCL3, BCL6B, BCL9, BMP2, BOLL, BTD, BTG3, C10orf62, C2CD4B, CAPN12, CCN1, CDC42EP1, CDC42EP2, CDKL3, CEBPA, CGAS, CLDN15, CLIC1, CMTM3, CNN2, CNN3, CSRNP1, CSRP1, CTU1, CX3CL1, CXCL2, CYB561, CYBB, DDAH2, DEPP1, DHFR2, DLL1, DUSP1, DUSP5, ECT2, EGR1, ELF4, EMP1, EMP3, EPHA1, FES, FOSL1, FSTL3, GABRE, GALNT15, GIMAP7, GLIS2, GPR34, GPR75, GRAPL, GZMH, H2BC18, H6PD, HEY2, HNRNPU, HOXA2, HRCT1, HSPA1L, HYAL2, ID1, IER2, IER5L, IFI44, IFNLR1, IL16, IL2RB, INHBE, INTS6, IRF2BP2, JDP2, JUND, KCNE4, KCNJ14, KCNQ4, KIF17, KITLG, KLF16, KLF2, KLHL17, KLRF1, LAIR1, LLGL2, LRIT3, LRP2BP, LZTS1, MANF, MARCHF1, MARCKSL1, MCAM, MEOX1, MIA, MOGAT1, MPP2, MREG, MS4A14, MSX1, MYADM, MYBPHL, NACAD, NES, NFKBIA, NFKBID, NR4A1, NRARP, OAS1, PDGFA, PDLIM4, PIK3IP1, PLEKHN1, PLEKHO2, PLK3, POC5, PPP1R18, PRRG4, PXDC1, RAB32, RASIP1, RASL10A, RBM23, RBPMS, RGPD1, RGPD2, RNF122, RYBP, SAMD10, SAP25, SEMA4C, SERPINE1, SIGLEC16, SKIL, SMAD6, SMAGP, SNAI1, SOX18, SOX8, SPAAR, SPATA2L, SPINDOC, SULT1C4, TAL1, TAMALIN, TARBP1, TGFB1I1, TLNRD1, TNF, TNFAIP6, TNFRSF10D, TNFSF9, TOP1, TRAM1L1, TRIM6-TRIM34, TTYH3, TUBA1A, TUBD1, USP2, YJEFN3, ZCCHC2, ZNF136, ZNF43, ZNF624, ZNF737, ZNF852, ZNF92, ZYX
Column: 41598_2025_88963_MOESM1_ESM.xlsx-intersection1-ensembl_gene_id

Genes (179): ADAMTS15, ADRA2C, AKIRIN1, ANKLE1, APOBEC3G, ARX, AVPI1, BAHCC1, BCL3, BCL6B, BCL9, BMP2, BOLL, BTD, BTG3, C10orf62, C2CD4B, CAPN12, CCN1, CDC42EP1, CDC42EP2, CDKL3, CEBPA, CGAS, CLDN15, CLIC1, CMTM3, CNN2, CNN3, CSRNP1, CSRP1, CTU1, CX3CL1, CXCL2, CYB561, CYBB, CYTH2, DACH1, DDAH2, DEPP1, DHFR2, DLL1, DOC2B, DUSP1, DUSP5, ECT2, EGR1, ELF4, EMP1, EMP3, EPHA1, EPPK1, FES, FOSL1, FSTL3, GABRE, GALNT15, GIMAP7, GJA5, GLIS2, GPR34, GPR75, GRAPL, GZMH, H2BC18, H6PD, HEY2, HNRNPU, HOXA2, HRCT1, HSPA1L, HYAL2, ID1, IER2, IER5L, IFI44, IFNLR1, IL16, IL2RB, INHBE, INTS6, IRF2BP2, JDP2, JUND, KCNE4, KCNJ14, KCNQ4, KIF17, KITLG, KLF16, KLF2, KLHL17, KLRF1, LAIR1, LLGL2, LRIT3, LRP2BP, LZTS1, MANF, MARCKSL1, MCAM, MEOX1, MIA, MMP28, MOGAT1, MPP2, MREG, MS4A14, MSX1, MYADM, MYBPHL, NACAD, NES, NFKBIA, NFKBID, NR4A1, NRARP, NUDT18, OAS1, PDGFA, PDLIM4, PIK3IP1, PLEKHN1, PLEKHO2, PLK3, POC5, PPP1R18, PRAG1, PRRG4, PXDC1, RAB32, RASIP1, RASL10A, RBM23, RBPMS, RGPD1, RGPD2, RNF122, RYBP, S1PR2, SAMD10, SAP25, SEMA4C, SERPINE1, SIGLEC16, SKIL, SMAD6, SMAGP, SNAI1, SOX18, SOX8, SPATA2L, SPINDOC, SULT1C4, TAL1, TAMALIN, TARBP1, TGFB1I1, TLNRD1, TNF, TNFAIP6, TNFRSF10D, TNFSF9, TOP1, TRAM1L1, TRIM6-TRIM34, TTYH3, TUBA1A, TUBD1, USP2, YJEFN3, ZCCHC2, ZNF136, ZNF43, ZNF624, ZNF737, ZNF852, ZNF92, ZYX
Column: 41598_2025_88963_MOESM1_ESM.xlsx-intersection1-external_gene_name

Genes (131): ADAM19, ADH1B, ANGPT1, ANKRD1, ANKRD29, ANKRD52, ANXA2, AQP4, ARHGAP18, ASTN2, ATP1A1, ATP1B2, BATF3, BMAL1, BMP5, BTG2, BTN3A3, C17orf67, CASZ1, CC2D2A, CD163L1, CDC37L1, CDH4, CECR2, CMIP, CMKLR1, COX4I2, CRABP2, CRACR2B, CRISPLD2, CSF1, DIAPH1, DIO2, DIPK1A, DNAJA4, DNAJB5, ECE2, EDA, EFR3B, EGLN1, ENTPD2, ESR1, ESRRG, FBXO32, FCN3, GAB1, GOLGA8M, GREB1, GSDME, GUCY1A1, H4C8, HERC6, HLA-DMB, HMCN1, IER3, IFI44L, IGSF11, IGSF9B, IL34, INPP5D, IP6K3, IRF1, ITGB7, LAD1, LARP4, LMOD1, LRRC14B, LRRC17, MAML3, MAST2, MEGF6, MMP3, MRTFB, MT1A, MT1M, MUC3A, MYO10, MYO5C, MYOF, NKX3-1, NLRP1, NR1D2, NUDT4, NXPH3, OVGP1, PALD1, PALMD, PCED1B, PHLDA1, PIERCE2, PKIG, PNPLA8, POLR1C, PPARGC1B, PRR12, PTPRN2, RAB38, RASD1, RBL1, RCOR2, RFTN2, RNF150, RRP12, S100A10, S100A11, SCN3B, SHCBP1, SLC16A6, SLC16A9, SLC1A7, SLC4A11, SLC51B, SLC9A2, SMPDL3A, SNAI3, SRGAP3, STARD9, STAT4, STXBP6, TAS2R4, TCEAL9, TMSB4Y, TPPP, TRERF1, TUBA1C, UBE2QL1, VANGL2, VSIG10, XIRP1, ZMYM3, ZNF827
Column: 41598_2025_88963_MOESM1_ESM.xlsx-intersection2-ensembl_gene_id

Genes (131): ADAM19, ADH1B, ANGPT1, ANKRD1, ANKRD29, ANKRD52, ANXA2, AQP4, ARHGAP18, ASTN2, ATP1A1, ATP1B2, BATF3, BMAL1, BMP5, BTG2, BTN3A3, C17orf67, CASZ1, CC2D2A, CD163L1, CDC37L1, CDH4, CECR2, CMIP, CMKLR1, COX4I2, CRABP2, CRACR2B, CRISPLD2, CSF1, DIAPH1, DIO2, DIPK1A, DNAJA4, DNAJB5, ECE2, EDA, EFR3B, EGLN1, ENTPD2, ESR1, ESRRG, FBXO32, FCN3, GAB1, GOLGA8M, GREB1, GSDME, GUCY1A1, H4C8, HERC6, HLA-DMB, HMCN1, IER3, IFI44L, IGSF11, IGSF9B, IL34, INPP5D, IP6K3, IRF1, ITGB7, LAD1, LARP4, LMOD1, LRRC14B, LRRC17, MAML3, MAST2, MEGF6, MMP3, MRTFB, MT1A, MT1M, MUC3A, MYO10, MYO5C, MYOF, NKX3-1, NLRP1, NR1D2, NUDT4, NXPH3, OVGP1, PALD1, PALMD, PCED1B, PHLDA1, PI4K2A, PKIG, PNPLA8, POLR1C, PPARGC1B, PRR12, PTPRN2, RAB38, RASD1, RBL1, RCOR2, RFTN2, RNF150, RRP12, S100A10, S100A11, SCN3B, SHCBP1, SLC16A6, SLC16A9, SLC1A7, SLC4A11, SLC51B, SLC9A2, SMPDL3A, SNAI3, SRGAP3, STARD9, STAT4, STXBP6, TAS2R4, TCEAL9, TMSB4Y, TPPP, TRERF1, TUBA1C, UBE2QL1, VANGL2, VSIG10, XIRP1, ZMYM3, ZNF827
Column: 41598_2025_88963_MOESM1_ESM.xlsx-intersection2-external_gene_name

Genes (118): ACKR3, ADAMTS1, APLNR, APOLD1, ARRDC3, ATXN7, B3GNT2, BCAR3, BCORL1, BNIPL, CA8, CAMK1G, CCDC117, CCDC88C, CDR2L, CEBPD, CLDN9, CSF3, CYP4F12, DCAF4L1, DIPK1B, DIPK1C, DNAH11, DNASE1L2, EGR3, EPHA2, EPSTI1, FAM110B, FAM181A, FHDC1, FUT1, GADD45G, GAL3ST3, GBP4, GCH1, GCNA, GEM, GIMAP2, GIMAP8, GZF1, HIF3A, IDI1, IFFO2, IFIT2, INS-IGF2, IQCC, IRF2, KDR, KLF4, LAT2, LDLR, LHX6, LINGO4, LRATD2, LRIF1, LRRC32, MACIR, MAP10, MAP3K9, MYLIP, NFE2L2, NKG7, NPPC, PAX7, PIK3R3, PLPP6, PNLDC1, PNP, PPM1D, PPP1R10, RASGEF1B, RBM12B, RBM43, RFX7, RGS14, RRAD, RTP4, RUNX1T1, SAMD9, SEC24A, SEPTIN1, SERPINC1, SIAH2, SLC2A10, SLC2A3, SLC35G6, SLC5A3, SLFNL1, SOX9, SRSF3, ST6GALNAC1, STARD4, STC2, TBC1D9, TBX3, TCIM, TDRD6, THBS1, TLR3, TMEM40, TNFRSF10A, TNFRSF21, TNFSF10, TRIM34, TSACC, TSSK2, VASP, VGLL4, WBP1L, WFIKKN1, ZBED8L, ZBTB10, ZBTB48, ZFP36L1, ZGLP1, ZMYND10, ZNF792, ZSCAN22
Column: 41598_2025_88963_MOESM1_ESM.xlsx-intersection3-ensembl_gene_id

Genes (120): ACKR3, ADAMTS1, APLNR, APOLD1, AREG, ARRDC3, ATXN7, B3GNT2, BCAR3, BCORL1, BNIPL, CA8, CAMK1G, CCDC117, CCDC88C, CDR2L, CEBPD, CLDN9, CSF3, CYP4F12, DCAF4L1, DIPK1B, DIPK1C, DNAH11, DNASE1L2, EGR3, EPHA2, EPSTI1, FAM110B, FAM181A, FHDC1, FLCN, FUT1, GADD45G, GAL3ST3, GAN, GBP4, GCH1, GCNA, GEM, GIMAP2, GIMAP8, GZF1, HIF3A, IDI1, IFFO2, IFIT2, INS-IGF2, IQCC, IRF2, KDR, KLF4, LAT2, LDLR, LHX6, LINGO4, LRATD2, LRIF1, LRRC32, MACIR, MAP10, MAP3K9, MYLIP, NFE2L2, NKG7, NPPC, PAX7, PIK3R3, PLPP6, PNLDC1, PNP, PPM1D, PPP1R10, RASGEF1B, RBM12B, RBM43, RFX7, RGS14, RRAD, RTP4, RUNX1T1, SAMD9, SEC24A, SERPINC1, SIAH2, SLC2A10, SLC2A3, SLC35G6, SLC5A3, SLFNL1, SOX9, SRSF3, ST6GALNAC1, STARD4, STC2, TBC1D9, TBX3, TCIM, TDRD6, THBS1, TLR3, TMEM40, TNFRSF10A, TNFRSF21, TNFSF10, TRIM34, TSACC, TSSK2, VASP, VGLL4, WBP1L, WFIKKN1, ZBED8L, ZBTB10, ZBTB48, ZFP36L1, ZGLP1, ZMYND10, ZNF792, ZSCAN22
Column: 41598_2025_88963_MOESM1_ESM.xlsx-intersection3-external_gene_name

Genes (142): AASS, ABI3, ACTN4, ADAM15, ADGRF4, ADGRG3, AEN, ALOX5, ANTXR2, APOBEC3A, AQP9, ARHGAP26, ARHGAP27, ARHGAP42, ARHGAP9, ARHGEF10, ARHGEF12, ASAP2, BCL2A1, C14orf132, C5AR1, CALCR, CAMSAP2, CBLB, CBX2, CDC14B, CHIC2, CHST15, CHST7, CISH, CLMN, COL4A1, CPAMD8, CSF3R, CTNS, CTXN3, CXCR1, CYP1B1, CYP4F3, DENND3, ERO1A, FCGR2A, FCGR3B, FGD2, FGFR1, FGFR4, FKBP1B, FMO4, FPR1, GBP2, GCA, GDPD1, GPCPD1, GUCA1B, HCK, HK3, HMOX1, HSPA4L, IL18R1, IL1R1, IL3RA, ISG20, ITGAX, ITGB3, ITIH4, ITSN2, JAK3, KCTD15, KLF10, KLF11, KLF6, KREMEN2, LILRA6, LILRB3, LIN7A, LRRC38, MAN1A1, MAP1B, MAP3K6, MERTK, MIA2, MMD, MMP25, MMP9, MNDA, MPZL3, MROH5, MT2A, MYH9, MYO9B, NADK, NCF2, NEU1, NOTCH2, ORAI2, PADI4, PALM2AKAP2, PCDH1, PIEZO1, PIR, PITPNB, PKN3, PLCL2, PODXL, POGLUT1, PPP1R15B, PROK2, PRXL2C, PVR, RAI2, RANBP3L, RGS18, S100A12, S100A8, S100A9, S100P, S1PR4, SELL, SERPINB8, SH3BP5, SHC2, SLC11A1, SLFN11, SNED1, SPTAN1, SRGAP1, SRGN, ST8SIA5, STEAP4, SYT11, TAF4B, TBL1X, TBXA2R, TIMP3, TMEM266, TMTC2, TP53, USP36, VNN2, ZMIZ1, ZNF121, ZSWIM4
Column: 41598_2025_88963_MOESM1_ESM.xlsx-intersection4-ensembl_gene_id

Genes (143): AASS, ABI3, ACTN4, ADAM15, ADGRF4, ADGRG3, AEN, ALOX5, ANTXR2, APOBEC3A, AQP9, ARHGAP26, ARHGAP27, ARHGAP42, ARHGAP9, ARHGEF10, ARHGEF12, ASAP2, BCL2A1, C14orf132, C5AR1, CALCR, CAMSAP2, CBLB, CBX2, CDC14B, CHIC2, CHST15, CHST7, CISH, CLMN, COL4A1, CPAMD8, CSF3R, CTNS, CTXN3, CXCR1, CYP1B1, CYP4F3, DENND3, ERO1A, FCGR2A, FCGR3B, FGD2, FGFR1, FGFR4, FKBP1B, FMO4, FPR1, GBP2, GCA, GDPD1, GPCPD1, GUCA1B, HCK, HK3, HMOX1, HSPA4L, IL18R1, IL1R1, IL3RA, ISG20, ITGAX, ITGB3, ITIH4, ITSN2, JAK3, KCTD15, KLF10, KLF11, KLF6, KREMEN2, LILRA6, LILRB3, LIN7A, LRRC38, MAN1A1, MAP1B, MAP3K6, MERTK, MIA2, MMD, MMP25, MMP9, MNDA, MPZL3, MROH5, MT2A, MYH9, MYO9B, NADK, NCF2, NEU1, NOTCH2, ORAI2, PADI4, PALM2AKAP2, PCDH1, PIEZO1, PIR, PITPNB, PKN3, PLCL2, PODXL, POGLUT1, PPP1R15B, PROK2, PRXL2C, PVR, RAI2, RANBP3L, RASSF5, RGS18, S100A12, S100A8, S100A9, S100P, S1PR4, SELL, SERPINB8, SH3BP5, SHC2, SLC11A1, SLFN11, SNED1, SPTAN1, SRGAP1, SRGN, ST8SIA5, STEAP4, SYT11, TAF4B, TBL1X, TBXA2R, TIMP3, TMEM266, TMTC2, TP53, USP36, VNN2, ZMIZ1, ZNF121, ZSWIM4
Column: 41598_2025_88963_MOESM1_ESM.xlsx-intersection4-external_gene_name

Genes (137): ABRA, ACTA2, AFAP1, AK4, AKAP12, AMD1, ANKRD37, ANO2, AQP3, ARID5B, ATG9B, ATOH8, BANP, BHLHE41, C8G, CA4, CDKN1A, CGA, CHAC1, CHMP1B, CHORDC1, CHST3, CKS2, CLEC4F, CNN1, CNNM2, CPEB4, CREM, CRIM1, CRY1, CX3CR1, DBP, DNAJA1, DNAJB4, DUSP8, DYNLL1, DYRK2, EDNRB, ELL2, ERRFI1, ETS2, FIGN, FKBP5, FLNB, FLRT1, FNIP2, FOXO1, GABARAPL1, GABPB2, GLUL, GPAT3, GPR4, HDAC9, HEY1, HK2, HS3ST3B1, HSD17B7, HSPH1, IFRD1, IL6R, IRS2, ITGA5, ITPRIP, JOSD1, KBTBD8, KPNA2, KRTAP5-1, KRTAP5-2, KY, LATS2, LCN10, LCN6, LGALSL, LONRF3, LPL, LRRC52, MAFF, MC1R, MPZL2, MYC, NAP1L5, NDRG1, NFATC2, NFIL3, NINL, NODAL, NOS3, NR1D1, NR4A2, NR4A3, PAGE4, PDE10A, PDE4D, PDP1, PIK3C2B, PLEKHA1, PLEKHG1, PMP22, PNRC1, POR, PPP2R1B, RCAN1, SDCBP, SEMA6D, SIK1, SIK2, SIX1, SLC12A2, SLC18B1, SLC19A2, SLC22A5, SLC6A6, SLC7A5, SLC7A8, SLCO4A1, SMG1, SPTSSA, STX11, TEK, TET1, TLE4, TMEM100, TMEM121B, TMEM140, TMT1A, TNFRSF10B, TP53INP2, TPH1, TPM4, TRIM38, TSC22D2, UNC13D, VGLL2, ZBTB21, ZC3H12A, ZNF326, ZSWIM6
Column: 41598_2025_88963_MOESM1_ESM.xlsx-intersection5-ensembl_gene_id

Genes (136): ABRA, ACTA2, AFAP1, AK4, AKAP12, AMD1, ANKRD37, ANO2, AQP3, ARID5B, ATG9B, ATOH8, BANP, BHLHE41, C8G, CA4, CDKN1A, CGA, CHAC1, CHMP1B, CHORDC1, CHST3, CKS2, CLEC4F, CNN1, CNNM2, CPEB4, CREM, CRIM1, CRY1, CX3CR1, DBP, DNAJA1, DNAJB4, DUSP8, DYNLL1, DYRK2, EDNRB, ELL2, ERRFI1, ETS2, FIGN, FKBP5, FLNB, FLRT1, FNIP2, FOXO1, GABARAPL1, GABPB2, GLUL, GPR4, HDAC9, HEY1, HK2, HS3ST3B1, HSD17B7, HSPH1, IFRD1, IL6R, IRS2, ITGA5, ITPRIP, JOSD1, KBTBD8, KPNA2, KRTAP5-1, KRTAP5-2, KY, LATS2, LCN10, LCN6, LGALSL, LONRF3, LPL, LRRC52, MAFF, MC1R, MPZL2, MYC, NAP1L5, NDRG1, NFATC2, NFIL3, NINL, NODAL, NOS3, NR1D1, NR4A2, NR4A3, PAGE4, PDE10A, PDE4D, PDP1, PIK3C2B, PLEKHA1, PLEKHG1, PMP22, PNRC1, POR, PPP2R1B, RCAN1, SDCBP, SEMA6D, SIK1, SIK2, SIX1, SLC12A2, SLC18B1, SLC19A2, SLC22A5, SLC6A6, SLC7A5, SLC7A8, SLCO4A1, SMG1, SPTSSA, STX11, TEK, TET1, TLE4, TMEM100, TMEM121B, TMEM140, TMT1A, TNFRSF10B, TP53INP2, TPH1, TPM4, TRIM38, TSC22D2, UNC13D, VGLL2, ZBTB21, ZC3H12A, ZNF326, ZSWIM6
Column: 41598_2025_88963_MOESM1_ESM.xlsx-intersection5-external_gene_name

Genes (76): ABCA5, ACOT7, ANXA3, ATCAY, ATXN7L2, BACH1, CCER2, CD55, CGB7, CHODL, CXXC5, DAPP1, EPHB1, FAM107A, FAM124B, FAM78A, FMNL2, FRMD8, G3BP2, GADD45A, GALNT18, GPSM1, GRIP2, HGF, HS3ST5, IMPDH1, JUNB, KLHL31, LRRC4, LRRC66, MICAL2, MSN, MT1B, MT1F, MT1H, MT1X, NABP1, NAV2, NDRG3, NNMT, NPHP1, NR3C2, NRBF2, NRG2, OSMR, P4HA1, PER3, PFKP, PINX1, PLIN2, PLPP3, POP1, PRKCE, RBM14, RHOB, RNF125, RUNX1, S1PR3, SDR9C7, SEC16B, SEC61A1, SLC6A1, SOCS3, SPAM1, SRXN1, STOM, STX12, TEF, TNFRSF12A, TNFRSF1B, TRO, TTPAL, TUBA1B, TXNL4B, UTS2, WNT5A
Column: 41598_2025_88963_MOESM1_ESM.xlsx-intersection7-ensembl_gene_id

Genes (78): ABCA5, ACOT7, ANXA3, ATCAY, ATXN7L2, BACH1, CD55, CGB7, CHODL, CXXC5, DAPP1, EPHB1, FAM107A, FAM124B, FAM78A, FMNL2, FRMD8, G3BP2, GADD45A, GALNT18, GPSM1, GRIP2, HGF, HS3ST5, IMPDH1, JUNB, KLHL31, LRRC4, LRRC66, MICAL2, MSN, MT1B, MT1F, MT1H, MT1X, NABP1, NAV2, NDRG3, NNMT, NPHP1, NR3C2, NRBF2, NRG2, OSMR, P4HA1, PER3, PFKP, PINX1, PLIN2, PLPP3, POP1, PRKCE, PRR33, PRSS50, RBM14, RFLNA, RHOB, RNF125, RUNX1, S1PR3, SDR9C7, SEC16B, SEC61A1, SLC6A1, SOCS3, SPAM1, SRXN1, STOM, STX12, TEF, TNFRSF12A, TNFRSF1B, TRO, TTPAL, TUBA1B, TXNL4B, UTS2, WNT5A
Column: 41598_2025_88963_MOESM1_ESM.xlsx-intersection7-external_gene_name

Genes (50): ADAMTS12, ADH1C, ANKRD34A, ARMC12, ASB5, BTN3A1, C11orf96, CCDC191, CCDC197, CLCF1, CNTNAP3B, COL13A1, CRHBP, CTHRC1, CYP2E1, DUSP4, FAM110A, FHL2, FOXM1, ICA1, IQSEC3, IRAG2, KLHL33, KLHL40, MEDAG, NIM1K, ODAD4, OLFML1, OTUD1, PLAUR, PLD2, PPP1R27, PRICKLE1, RASGEF1A, SEMA5A, SLC22A3, SLC25A22, SLC35F2, SLC38A1, SLCO2A1, SV2B, TAGLN, TIAM2, TLR5, TP63, TRPC6, TUBB3, UBA7, ZNF618, ZNF774
Column: 41598_2025_88963_MOESM1_ESM.xlsx-intersection8-external_gene_name

Genes (41): ABHD2, ACTN1, AGAP2, ARHGAP28, ARK2C, ATF3, BARD1, C2CD4C, CIART, CLIC4, CREB5, DENND2C, EIF2AK3, ENAH, FGR, GPR61, HOGA1, HSP90AA1, IL4R, KBTBD13, NFKBIZ, NIPAL1, NPTX2, P4HA2, PDZRN3, PITPNC1, PKD1L1, PTGIR, RBBP8, SBK1, SCART1, SEC14L5, SLC20A2, SLC45A3, SOCS1, ST6GAL1, STIMATE, TESK2, TLCD3A, TMEM131L, TUBB2A
Column: 41598_2025_88963_MOESM1_ESM.xlsx-intersection9-ensembl_gene_id

Genes (40): ABHD2, ACTN1, AGAP2, ARHGAP28, ARK2C, ATF3, BARD1, C2CD4C, CIART, CLIC4, CREB5, DENND2C, EIF2AK3, ENAH, FGR, GPR61, HOGA1, HSP90AA1, IL4R, KBTBD13, NFKBIZ, NIPAL1, NPTX2, P4HA2, PDZRN3, PITPNC1, PKD1L1, PTGIR, RBBP8, SBK1, SEC14L5, SLC20A2, SLC45A3, SOCS1, ST6GAL1, STIMATE, TESK2, TLCD3A, TMEM131L, TUBB2A
Column: 41598_2025_88963_MOESM1_ESM.xlsx-intersection9-external_gene_name

Genes (27): AAK1, AFF4, AGO2, AGO3, AKAP13, ALDH8A1, ARG2, BDNF, BMF, DUSP2, EDN3, ENTREP1, FAM234B, FLT1, HPDL, IQGAP1, MAST4, MYO1E, PGM2, RNF24, RSPH4A, SINHCAF, SLC35F3, SMAD3, SYNJ2, TMEM70, ZFHX2
Column: 41598_2025_88963_MOESM1_ESM.xlsx-intersection10-ensembl_gene_id; 41598_2025_88963_MOESM1_ESM.xlsx-intersection10-external_gene_name

Genes (31): ADAMTS9, ARRDC4, ATAD2, CHD1, CLEC18B, CLIC2, CRK, DUSP16, ELFN1, FLCN, FOSL2, GPR137C, H3C14, H3C15, LOC122539214, NNAT, PDE7A, PPP1R3C, RBKS, REP15, RGS2, SEMA3F, SERPINF2, SPRY4, ST6GALNAC3, STXBP1, TGIF1, TMCC2, UNC5CL, ZFHX3, ZNF608
Column: 41598_2025_88963_MOESM1_ESM.xlsx-intersection11-ensembl_gene_id

Genes (31): ADAMTS9, ARRDC4, ATAD2, CHD1, CLEC18B, CLIC2, CRK, DUSP16, ELFN1, FLCN, FOSL2, GPR137C, H3C14, H3C15, NNAT, PDE7A, PPP1R3C, RBKS, REP15, RGS2, SEMA3F, SERPINF2, SOCS7, SPRY4, ST6GALNAC3, STXBP1, TGIF1, TMCC2, UNC5CL, ZFHX3, ZNF608
Column: 41598_2025_88963_MOESM1_ESM.xlsx-intersection11-external_gene_name

Genes (19): ACE, ALPK3, APLN, C1QTNF6, CCN2, CDCA7L, CLEC2D, ERFE, GPER1, MMP11, MYF6, NKRF, PDK4, PPARGC1A, PTPRCAP, SERPINH1, USP54, ZNF750, ZNF79
Column: 41598_2025_88963_MOESM1_ESM.xlsx-intersection12-ensembl_gene_id; 41598_2025_88963_MOESM1_ESM.xlsx-intersection12-external_gene_name

Genes (12): CYP39A1, FNDC3B, KLHL29, NPTX1, NTF3, OSBPL7, PLEKHH3, REEP2, SLC25A18, SLC39A14, WNT9A, ZFAND5
Column: 41598_2025_88963_MOESM1_ESM.xlsx-intersection13-ensembl_gene_id; 41598_2025_88963_MOESM1_ESM.xlsx-intersection13-external_gene_name

Genes (11): CDC42EP5, FLNA, IGF2, JMJD6, MALL, PPP1R1C, PYGL, RSAD2, SEMA6B, TMEM252, TUBB2B
Column: 41598_2025_88963_MOESM1_ESM.xlsx-intersection14-ensembl_gene_id; 41598_2025_88963_MOESM1_ESM.xlsx-intersection14-external_gene_name

Paper: PMC11897176
